Paper: PMC13494995
Source: Rummagene, which extracts columns of genes from supplementary tables. Genes are given as human symbols even where the study used another organism, and not in the table's order.

Column: v1.xml-Table_2-Unnamed_4
Genes (11): BATF2, CALCOCO2, DUSP3, GBP1, GBP2, GBP5, IFITM3, KLF2, SAMD9L, SCARF1, SNX10

Column: v1.xml-Table_3-Biomarker; Data_Sheet_3.xlsx-Table_S3_1-BIOMARKER; Data_Sheet_3.xlsx-Table_S3_2-Biomarker
Genes (11): BATF2, CALCOCO2, DUSP3, GBP1, GBP5, IFIT3, IFITM3, KLF2, SAMD9L, SCARF1, SNX10

Column: Data_Sheet_1.xlsx-Table_S1_2-Biomarker_Target
Genes (18): BATF2, CALCOCO2, DUSP3, GBP1, GBP2, GBP5, IFIT3, IFITM3, KLF2, PGK1, RPL13A, SAMD9L, SCARF1, SDR39U1, SERPING1, SNX10, TRMT2A, TUBGCP6

Column: Data_Sheet_1.xlsx-Table_S1_3-Biomarker_Target
Genes (8): CALCOCO2, GBP1, IFIT3, IFITM3, PGK1, RPL13A, SAMD9L, SNX10

Column: Data_Sheet_1.xlsx-Table_S1_4-Node1; Data_Sheet_1.xlsx-Table_S1_4-Node2
Genes (14): BATF2, DUSP3, GBP1, GBP2, GBP5, IFIT3, IFITM3, KLF2, SAMD9L, SCARF1, SDR39U1, SERPING1, TRMT2A, TUBGCP6

Column: Data_Sheet_1.xlsx-Table_S1_7-Common
Genes (11): BATF2, CALCOCO2, DUSP3, GBP1, GBP5, IFIT3, KLF2, SAMD9L, SCARF1, SNX10, TUBGCP6

Column: Data_Sheet_1.xlsx-Table_S1_7-gene_symbol; Data_Sheet_2.docx-0-Biomarker
Genes (12): BATF2, CALCOCO2, DUSP3, GBP1, GBP5, IFIT3, KLF2, SAMD9L, SCARF1, SERPING1, SNX10, TUBGCP6

Column: Data_Sheet_1.xlsx-Table_S1_8-Symbol
Genes (15): BATF2, CALCOCO2, DUSP3, GBP2, GBP5, IFIT3, IFITM3, KLF2, SAMD9L, SCARF1, SDR39U1, SERPING1, SNX10, TRMT2A, TUBGCP6

Column: Data_Sheet_1.xlsx-Table_S1_9-Symbol
Genes (16): BATF2, CALCOCO2, DUSP3, GBP1, GBP2, GBP5, IFIT3, IFITM3, KLF2, SAMD9L, SCARF1, SDR39U1, SERPING1, SNX10, TRMT2A, TUBGCP6
